Source: Rummagene, which extracts columns of genes from supplementary tables. Genes are given as human symbols even where the study used another organism, and not in the table's order.

Genes (7): GAPDH, MKI67, PDHA1, COX4I1, ROMO1, TFAM, ACTB
Column: ijms-24-08285.nxml--Gene
Caption: Laboratories, Milan, Italy and pre-designed primers and probe sets from TaqMan™ Gene Expression Assays (**Table 1**)  List of primers used for quantitative PCR analysisACTBGAPDHMKI67TFAMROMO1PDHA1COX4I1CDKN1 (P21)CDKN2A (P16)TP53 (P53)

Paper: PMC10179031
